Paper: PMC10277627
Gene lists read by software from the paper's tables and supplementary files (Rummagene). Names were converted to human gene symbols, whatever the organism studied; row order is not kept.

Column: fimmu-14-1126784.pdf-4-cytokines
Genes (7): IL10, IL17A, IL2, IL22, IL4, IL6, TNF
